Paper: PMC7026441
Gene lists read by software from the paper's tables and supplementary files (Rummagene). Names were converted to human gene symbols, whatever the organism studied; row order is not kept.

Column: 41598_2020_59678_MOESM3_ESM.xlsx-RPF-changed-Unnamed_1
Caption: in response toPDCD4 silencing. This resulted in the identification of 34 mRNAs (Supplementary Table **S3**)  Supplementary tabel S3
Genes (34): ACTN4 TMED2 RAB14 TFPI ARL1 EIF2AK2 CFL2 LMAN1 TMED10 FAM3C ZMYM4 PRNP CLDND1 SKP1 ALCAM ALDH16A1 PLCB3 C1GALT1 FAM13B TRAM1 PDIA6 PDIA3 FASTK SLC25A1 CPSF1 RAP1A ATF7IP ITGB1 EMC1 CAPRIN1 ASPH ZFP36L1 RAB18 ZNHIT6

Column: 41598_2020_59678_MOESM3_ESM.xlsx-mRNA-changed-Unnamed_1
Caption: in response toPDCD4 silencing. This resulted in the identification of 34 mRNAs (Supplementary Table **S3**)  Supplementary tabel S3
Genes (86): SPEN GPI KRAS FBXO30 TMEM200A VCP COMMD9 NAV1 PSD3 EXOC5 ITPA INF2 DHCR7 UQCR10 CAVIN1 MARCHF7 NCOA7 LRPPRC RALGPS2 PEF1 GUK1 SF3A1 INPP5F ITGA4 OGDH ALDOA ATP6V0D1 PPP1R15B STC2 USP40 WNK1 DCAF7 MFSD12 FASN GTF3C2 THY1 RNF7 TMEM259 P3H4 PEPD TOM1 RAB34 OAZ1 BRD1 UBE2W CHST3 PRKACA IP6K1 MECR S100A11 ZNF282 DUSP23 PPIP5K2 PAK2 TMEM161A PLIN3 GPC1 DYNLT1 ISG15 CCBE1 DDX41 MAEA CDH6 CHMP6 TRIAP1 PGK1 TES PTP4A1 SCARB1 AFF3 SYNGR2 GYS1 RNF2 WDR83OS CPEB2 FARP1 ALDH9A1 SIRT1 MAP1A LRRC58 ACOX3 PMPCA HNRNPR HSD17B4 ATP2B4 TOMM20
